Gene lists read by software from the paper's tables and supplementary files (Rummagene). Names were converted to human gene symbols, whatever the organism studied; row order is not kept.

Genes (8): DES, DSC2, DSG2, DSP, JUP, PKP2, PLN, TMEM43
Column: v1.xml-Table_2-Gene

Paper: PMC13540003
